Paper: PMC4974116
Gene lists read by software from the paper's tables and supplementary files (Rummagene). Names were converted to human gene symbols, whatever the organism studied; row order is not kept.

Column: v1.xml-Table_2-Gene
Genes (17): C9, CCL20, CD53, CXCL10, CXCL6, CXCL8, CYP7A1, DUSP1, HAMP, IGFBP1, NNMT, PIGB, S100A6, SAA1, SAA2, SPP1, TCIM
